Gene lists read by software from the paper's tables and supplementary files (Rummagene). Names were converted to human gene symbols, whatever the organism studied; row order is not kept.

Genes (8): ADGRE3, ALOX15, CD109, CD163, CPA3, IL13, KIT, MAP3K5
Column: mmc3.docx-0-Gene

Paper: PMC4608359
